Source: Rummagene, which extracts columns of genes from supplementary tables. Genes are given as human symbols even where the study used another organism, and not in the table's order.

Genes (10): CCL20, CCL5, CXCL2, CXCL8, CYP1A1, IL1A, IL1B, IL6, NOS2, TNF
Column: 13567_2015_287_MOESM1_ESM.docx-0-Gene

Genes (9): CCL20, CCL5, CXCL8, CYP1A1, IL1A, IL1B, IL6, NOS2, TNF
Column: 13567_2015_287_MOESM3_ESM.docx-0-Unnamed_0

Paper: PMC4704416
